Paper: PMC7673432
Gene lists read by software from the paper's tables and supplementary files (Rummagene). Names were converted to human gene symbols, whatever the organism studied; row order is not kept.

Column: fonc-10-580513.nxml--RBP_name
Caption: were high-risk factors (HR>1); MRPL54, ZC3H13, IFIT5, and PPARGC1A were protective factors (HR<1) ( **Table 2**)  The six prognosis-associated key RBPs identified by multivariate Cox regression analysisCNOT6UPF3BMRPL54ZC3H13IFIT5PPARGC1A
Genes (6): CNOT6 IFIT5 MRPL54 PPARGC1A UPF3B ZC3H13

Column: Table_1.docx-0-Gene
Caption: Click here for additional data file
Genes (329): A1CF AARS2 AARSD1 ACO1 ADAD2 ADAT2 AFF1 AFF2 AFF4 AGO2 AGO3 AKAP8L ALYREF ANG APOBEC2 ATXN2L AZGP1 BARD1 BAZ2B BOP1 BRCA1 BZW1 BZW2 CASC3 CDC40 CDK9 CELF3 CLASRP CLK2 CMSS1 CMTR2 CNBP CNOT6 CNOT6L CNOT7 CPEB2 CPEB3 CPEB4 CPSF1 CPSF4 CSDC2 CSTF2 CTU1 DAP3 DARS2 DAZ3 DCAF13 DDX19B DDX21 DDX39A DDX39B DDX3X DDX41 DDX49 DDX53 DDX60 DDX60L DHX34 DHX37 DHX57 DHX58 DICER1 DNMT1 DNMT3B DQX1 DROSHA DXO EDC3 EEF1A2 EEF1E1 EIF2AK4 EIF2D EIF3CL EIF4E3 EIF5 EIF5A EIF5A2 ELAVL2 ELAVL3 ENDOG ENOX1 EPRS1 ESRP2 EXO1 EXOG EXOSC4 EXOSC6 EZH2 FASTK FBL FUS G3BP2 GPATCH1 GPATCH4 GSPT2 GTPBP2 GTPBP3 HEATR1 IARS1 IFIH1 IFIT1 IFIT2 IFIT3 IFIT5 IGF2BP1 IGF2BP2 IGF2BP3 IGHMBP2 ILF2 ILF3 IMP3 INTS10 INTS3 INTS6 INTS7 INTS8 IPO9 KHDC1 L1TD1 LARP1 LARP1B LARP4 LARS1 LIN28B LRRFIP1 LSM11 LSM2 LSM4 MAEL MAZ MBNL2 METTL14 METTL3 MEX3A MEX3B MKRN3 MRM1 MRPL13 MRPL24 MRPL32 MRPL34 MRPL37 MRPL39 MRPL46 MRPL53 MRPL54 MRPS12 MRPS2 MRPS21 MRPS23 MSI1 MSI2 MTG1 NAF1 NANOS1 NANOS3 NELFE NHP2 NMD3 NOL12 NOL3 NOP14 NOP56 NPM1 NPM2 NPM3 NR0B1 NSUN5 NSUN6 NUP42 NXF3 OAS1 OAS2 OASL PABPC1 PABPC1L PABPC1L2B PABPC3 PABPC4L PABPN1L PAIP2B PARP1 PATL1 PCBP4 POLR1E POLR1G POLR2J3 POLR2K POP1 PPARGC1A PPIL4 PRIM1 PRKDC PRPF3 PRPF39 PRR3 PTCD1 PTRH1 PUF60 PUS1 PUS10 PUS3 PUS7 PUSL1 QKI R3HCC1 R3HDM1 RALY RANBP6 RBM12B RBM20 RBM24 RBM3 RBM44 RBM47 RBM7 RBMS1 RBMS3 RBMXL1 RCL1 RDM1 REPIN1 RIGI RNASE3 RNASE4 RNASE9 RNASEH2A RNF17 RNPC3 RPL10L RPL22L1 RPL26 RPL36A RPL39L RPL8 RPP14 RPP21 RPP40 RPS21 RPSA RPUSD1 RRP12 RRP15 RRP9 RRS1 RUVBL1 SAMD4A SAMD4B SECISBP2L SEPSECS SETD7 SETX SF3A2 SF3B4 SFSWAP SMAD1 SMAD6 SMAD7 SMG5 SMG9 SNIP1 SNRNP70 SNRPA SNRPA1 SNRPB SNRPC SNRPD1 SNRPD2 SNRPE SPATS2 SRRM3 SRSF12 SRSF5 SRSF8 SUB1 SUGP2 TARBP1 TCERG1 TCOF1 TDRD1 TDRD12 TDRD15 TDRKH TERT TEX13A THOC5 TIPARP TLR3 TLR8 TOP3B TPR TRIM25 TRIM71 TRMT1 TRMT11 TRMT6 TRMT61A TRMU TRUB2 TSEN15 TSEN54 TST TTF2 UBAP2 UBAP2L UNK UNKL UPF3B UTP14A UTP14C UTP3 VARS1 WDR4 WDR46 WDR83 XPO5 XRN1 ZC3H12A ZC3H12C ZC3H13 ZC3H3 ZCCHC14 ZCCHC2 ZCCHC24 ZFP36 ZFP36L1 ZFP36L2 ZNF473 ZNF579
